Source: Rummagene, which extracts columns of genes from supplementary tables. Genes are given as human symbols even where the study used another organism, and not in the table's order.

Genes (18): CYLD, ERBB4, HGF, IRF2, KMT2D, LRIG1, LRP2, MDM2, NCOR1, OBSCN, PPP2R2A, PTEN, RELB, RET, SETBP1, SPEN, TP53, TRAF7
Column: Table2.DOCX-0-Gene
Caption: Click here for additional data file

Paper: PMC8573970
